Paper: PMC3743266
Gene lists read by software from the paper's tables and supplementary files (Rummagene). Names were converted to human gene symbols, whatever the organism studied; row order is not kept.

Column: NIHMS495810-supplement-15.xlsx-TableS8-Unnamed_1
Caption: CK5-CreERT2; Ptenflox/flox; R26R-YFP/+ mice differed from those in Nkx3.1CreERT2/+; Ptenflox/flox; R26R-YFP/+ mice (Fig. 4e; **Supplementary Fig. S6a–n**)
Genes (397): TMT1A, SH3BGR, TFRC, ACOT7, NCK1, ABCC3, PTPRN2, RAB3B, SELP, APOH, GNAL, HOXB5, DHX15, NFIL3, NDUFB8, DHRS3, ITGB1, IHH, BAZ2B, TMEM158, SPON1, COX5B, KIF3B, CCNH, NAPA, PTDSS1, AHCYL1, LDHA, PENK, CALCRL, LIPC, GPNMB, ADM, KRT10, MPP2, CHMP1A, SDCBP, RALA, LTBP2, ALDH1B1, ALOX12, CREG1, GTSE1, MYL6B, ANK2, NEDD9, PAPSS2, FGF1, MAP2K1, IFRD1, CLK2, BABAM2, NKRF, RRM2, INHBA, FAM20B, SUOX, SMARCA4, PRKAA2, CLDN4, PRDX1, USP34, MELK, RGS16, ARHGAP22, ACVR1, DDX5, LIPA, WASHC5, ALG3, TWIST1, NDUFA1, BMP2K, EEF1G, CNP, WWOX, CDS2, CUL1, JTB, ANP32B, UPP1, ARHGEF17, COX6B1, HERC1, TGFB1, PLD3, KAT7, RAB31, RAB11A, UBE2C, MSX1, LAPTM5, ATP5F1D, SSR4, PDK1, PLEK, BIRC5, NFE2L2, CDC6, TSPO, TCEAL1, TCN2, CYB5R3, COPB2, BMP6, NGFR, RAN, RIOK3, RBBP8, ITPK1, GMPS, FAAH, FLI1, SPCS2, CD81, DCTN1, CBLB, IL1RAP, CASP6, S100A4, NDUFAB1, MAP4K4, PRKD1, ATP6V1A, STK17B, SCO2, RASSF2, CLEC10A, TBC1D31, FOXM1, SLC25A24, TF, IFI44, RPL9, HPCAL1, MFAP5, GNAI1, UBE3C, RAB3GAP2, PTTG1, BCL3, SMAD4, TTR, CHGA, GPX3, KPNA2, FAM120A, TYROBP, TBC1D4, LMNB1, SPR, CPD, CNTNAP1, B4GALNT1, LY6G6C, PHACTR2, TK2, KLC1, TAF1, KATNB1, POR, LYN, CCDC106, IL6R, IDH3A, RFXAP, RHOBTB3, ZMYND8, ORC1, KLF4, ELOC, PSMA7, DPH1, MFN1, CYP4F3, CDK16, HPS4, ITGB3, ITPR1, EFNB1, AIF1, CSNK1D, CDIPT, SLC6A2, SLC7A5, RGS1, INPPL1, ETFB, SAR1A, PHYHIP, FABP6, NDC80, M6PR, CDC20, HGFAC, ASS1, PEX6, RAP1B, KIF5A, PARG, MLLT11, ZNF185, ADGRG1, SNX10, NTN1, NCAPH2, NEU1, GEM, BGN, RERE, COX8A, TSPAN8, PDPN, UGT2B15, ATP1B1, BID, RGS4, HOXB7, PDIA6, CASP3, PIGK, DGKA, NUP214, AURKA, BCL2L2, AIP, PRPS2, RBP1, GRN, GNAI2, GRSF1, PCLAF, NIBAN1, BMI1, MAT1A, PLXND1, CLIP3, DGCR2, TEC, PHF21A, NOL3, FLT1, PSMB2, NACA, SERHL2, F8A1, ATP2A2, SPON2, SPINK5, SUB1, CXCL2, MGAT1, GPR68, PPIB, MORF4L2, C11orf58, CCSER2, CBX6, EZH2, CEBPD, YY1, CD83, TNFRSF11B, SMAD3, ROR2, IGFBP7, KDELR1, CCN2, CYB561D2, MAPKAPK3, CIB2, AMPD2, NUP205, NPAS2, CEP57, PDIA3, PEMT, SLC7A7, IL18R1, EMP1, TRAPPC12, TOMM34, PIK3R2, UBE2J1, LY96, GSS, PSMA2, AR, PSMD2, LSR, RRAGB, STAT5B, AP3M2, ACSM3, UBD, IFIT3, LRIG1, COL10A1, TENT5C, CTSH, AGER, EEA1, B4GALT1, SLC19A1, KIF3C, SLC5A1, DYNLL1, PTPN6, TEAD4, PTGR3, RAB25, SPDEF, ATP1B2, SPOP, TAOK2, GYG1, PPIH, PELI1, SOD1, LIFR, ANP32E, APLP1, VOPP1, OGG1, MARF1, IGF1, ZNF24, RPL18, CAMK1, TMPO, FASTK, RASL10A, ARC, SEC23B, ID1, IFI30, ABR, SQOR, PLSCR1, MSR1, CDH1, ABAT, RALB, RGL2, NQO1, TIMP2, FCGR1A, LIPE, YWHAZ, ARIH2, CTNNBIP1, ACVR2A, NEK2, ASIC1, COL6A1, SEC23A, ATIC, PHB2, SLC25A46, CAMKK2, MYO1F, IER3, FLNC, CDKN1A, VHL, UBE2B, FCGR2A, SLC9A6, APBB1, DCXR, MCL1, FOSB, HSD11B2, PIK3CG, EDA, PERP, LAMP1, KLHDC3, IL12RB1, ISG20L2, SKI, UPK2, FHL1, GSTM4, NCOA6, PMAIP1, RAB21, CYCS, ATF3, EPYC, CRAT, PRCC, BTG3, NUP98, JUN, CTSS, MAST1
